Paper: PMC7376644
Source: Rummagene, which extracts columns of genes from supplementary tables. Genes are given as human symbols even where the study used another organism, and not in the table's order.

Column: PRP2-8-e00618.nxml--Unnamed_0
Caption: The depletion rates of R‐ and S‐PZQ were determined in HLM and rCYPs 1A**2**  Predicted intrinsic (CLuH,int) and hepatic clearance (CLH) of R‐ and S‐PZQ in HLM and recombinant CYPsR‐PZQHLMCYP1A2CYP2C19CYP2D6CYP3A4CYP3A5
Genes (6): OSBP2, CYP1A2, CYP2C19, CYP2D6, CYP3A4, CYP3A5
